Source: Rummagene, which extracts columns of genes from supplementary tables. Genes are given as human symbols even where the study used another organism, and not in the table's order.

Genes (124): MBD3 MRPS18B TEX264 PIM2 NDUFB1 SHISA5 ZSCAN9 LZTFL1 OR51D1 MOSPD3 NPIPA2 ABHD14A-ACY1 YIPF2 KCND1 TRIM40 NONO RHOJ CRYBA1 PACSIN1 KCTD12 ALG10 MEX3A MBNL2 ERH ZBTB18 ATP5ME BUD31 FZD4 ARHGEF9 RFX4 CCS ZKSCAN8 PPIL3 FNIP2 NDUFB3 MAPK1 DND1 PAAF1 GMFG ZNF248 H4C7 GFOD2 VPS4A ZRANB3 LGSN MID1IP1 FOSL2 UBE2B CCR10 POLDIP3 ACTRT2 OR51F1 DNAJC5G GLYCTK GPR3 KDELR1 TRA2B LPL LY6G5B TCL1A NPIPB3 GOLM2 VCPKMT ACY1 GPD1L TYW5 ZNF704 LHFPL6 FCER1G PPP1CA APOO NPIPA3 IFT46 PTPN11 RNF207 CCDC142 ZBTB3 CDC37L1 ZNF670 PRAMEF20 DNAJC19 DKK4 COXFA4L2 ZC3H6 CLPSL2 DDRGK1 FLYWCH2 USP46 TCF21 CAPZA3 OR2H1 PTPN20 DPYSL3 ETDB NAPG RSPO4 ADM H2AC19 METTL3 TMEM255B ESRP2 TMEM38B KLHL28 P4HA1 NSMCE2 TIMP4 LACTB2 NPIPB11 LRRTM1 INHBA FAM171A2 GGACT H2AC18 TMEM163 CHRNA6 BUB3 AFG2B PIGW PDAP1 PPP2R2D EEF1E1 KRT33B TUBA8 UBXN2B
Column: pone.0285806.s007.xlsx-DMKN-shRNA_KD_Vs_ShSrc-Unnamed_1
Caption: 46 ones in shDMKN-SK-MEL-28 were recognized after comparing with the NC (Fig 4B and **S3 Table**)  List of loss of function (LoF) mutations genes between shDMKN (KD) and ND in the different advanced melanoma cell lines.(XLSX)  Click here for additional data file

Genes (115): ETV5 DIPK2A IFT56 DCAF8 ATP5MF-PTCD1 CD58 RNF115 GJC2 CAMK2N1 PTCD1 MRRF PUS7L PCGF5 PDGFC DEFB130A CTXND1 GLTP CCDC190 MTFR2 NAV1 HOXB9 MANEAL VDAC3 SCT SNAI2 CCDC85B HSPB9 RANBP10 GARIN2 CALU PRPF40B SCGB2A1 CCNJL RBM15B JAKMIP2 IL17F RUFY3 RNASEH2B OXCT1 AUNIP MRPL16 CD1C KRTAP4-5 SIKE1 SRF FAM25C BRAP RWDD2A OR6F1 ZSCAN21 RSPH9 NPIPB5 DEFB130B STMN1 STX12 PRRT1 RPS10 B3GALT2 CTNNBIP1 PGA4 FABP4 AP1AR CLEC2L IRX2 ZNF689 OR2B3 SPA17 ZNF622 CCDC126 RFWD3 ATP5MK FAM163B CAAP1 INTS5 RIPPLY2 EXOC1L TSN EMP2 OR5H1 EFCAB14 KLF15 SMIM14 HS6ST3 BHLHA9 ULBP1 GLS2 JCHAIN SOX15 COA4 MARCHF8 TSSK3 TUBE1 RIPOR1 TFEC SPARC RRP9 CFAP68 C1orf54 FAM53C MFSD6L STARD10 ABRAXAS1 ARGLU1 DDIT3 LRRC66 VAMP3 SIRAL1 NKAPD1 FKBP1B PPP3CB MICOS10 TMEM14B GAS6 DDI2 DUSP29
Column: pone.0285806.s007.xlsx-DMKN-shRNA_KD_Vs_ShSrc-Unnamed_3

Genes (201): EIF5 SLC25A3 KCMF1 NEMP1 C1D POP4 TLCD4 BCL3 NDUFA1 OR52K2 DHRS7C ZNF786 YIPF2 ASB3 NKAP ARF6 ASB17 MYBL1 NAP1L2 TAF13 DYNLL1 SINHCAF PAK3 PARP11 NUDCD2 GRK3 USP17L8 ZKSCAN5 ITGB1BP2 RADX TAF12 FBXO39 TMEM229A GAGE12B ZNF691 BPIFA2 SPDYE15 CIAO2B BMP2 ZNF90 KDM7A ZSCAN25 LIPF SNRNP48 CMC1 GAGE6 PSG1 CNFN KCNU1 ZNF484 FABP4 DOK4 IFT46 SCFD1 MIS18BP1 NONO LRRN3 LYG2 CBLIF PPM1A GPR75-ASB3 CNGA1 NAA50 CKB GAGE2C UTP3 PPP1R14D CYB5R4 WASF1 GAGE2D SPATA31A7 PRDM6 HRCT1 ST3GAL2 GINS3 LACTBL1 RS1 TXNDC16 PIM2 GGTLC3 SPDYE10 DHPS NLK ANKRD45 GRIK5 ZFX GAGE8 TAS2R4 VAPA ZNF300 RFWD3 ZBTB7A CCDC142 KRTAP4-3 GNL3L MAPK1 DENND4B DEPDC1B FRMPD3 NDUFB2 OTUD7B XPNPEP3 MEX3A EBAG9 TRMU TALDO1 RIPOR1 SPANXD IRF3 H2BC14 PTPN13 ESX1 CFAP77 SPDYE13 CDC26 HVCN1 NUDCD1 ZIC1 SPANXC RPL34 RPGR RBAK-RBAKDN RBL2 PCGF5 DNAJC19 SPDYE14 EMC7 ATP13A3 WDR44 MAPRE2 PTS NABP2 PRPF40B TMEM38B KLHL28 SFRP5 LZIC KCNJ3 PLK1 CDK2AP1 ZBTB38 RHOBTB1 GPATCH3 AASS GIMAP4 CD1E RPL38 GNAQ OR14A2 OR4S1 MSANTD3 TESC CGB8 MBNL1 SMARCD1 PAAF1 UVRAG PRTFDC1 RUNDC3B HNRNPH2 CASP2 PIK3R4 ERH SPCS3 FGD1 SLC71A2 ERI3 PCDHGA11 NDUFB1 MSN TBX22 FOXP3 FERRY3 ERLEC1 GAGE12I TSSK3 CYP2J2 FAXC CXCL12 PGRMC2 LMBR1L CYP4X1 SH3BGRL ADPRM STAMBP USP17L22 ACTRT3 RBM4 PPP3CB GAGE2E TSN HCN1 ZNF12 ANKRD65 USP17L10 MAEL H2AC14 ANKRD13A PABIR3 HINT1 EMP2
Column: pone.0285806.s007.xlsx-DMKN-shRNA_KD_Vs_ShSrc-Unnamed_5

Genes (140): MBNL2 ZNF846 PDLIM1 NDUFAB1 EVPL FAM50A RASL11A GATC PGA4 SLC25A40 SLC25A14 TTC8 ANAPC11 CUL1 PMS1 PRMT7 ST6GALNAC5 SPA17 GDF11 PSMC6 SLC35E3 RNF20 SETMAR FNIP2 C2orf92 PGA5 LMNB2 MECP2 EXOSC2 STK11 ZNF43 IDS SERF1A RIPPLY2 KIAA1586 OR7G1 SUDS3 ZNF189 ZC3H4 PPP2R5E TAGAP USP9Y ABHD3 FHIP2A ENKD1 TMEM191B DCST1 LMLN CRYBA1 DNAJC5G SMN2 EXOC1L GAGE12H DRAP1 SNRPD1 HRH2 TSLIG3C LZTFL1 UGT1A1 NECAB1 NXT2 CBLN4 RUFY3 SMN1 CCR10 SETSIP ZNF48 MOSPD3 JTB MACROH2A2 GTF3C6 BACH1 SLC67A2 RPL13A NOL8 VPS4A VNN1 ZNF622 PAIP2 RBMXL1 NIT1 PC MARCHF8 H2BC11 BUB3 RBM18 USP17L19 SULT1C4 HTD2 DARS1 XKR9 ACOXL UBE3B NFKBID TMEM202 SPACA1 FOXC1 RPP14 SLA2 ZC3H6 TMEM212 ATP5ME NUDT9 NKX6-1 RMDN3 ONECUT1 RBMX2 STIP1 KLHL15 RNF135 UQCR11 STAT2 ARGLU1 OR4F17 IGF2BP2 CFAP68 TEX13C GMFB ELK4 RBKS EMC4 HNRNPA1L2 DNASE2 ARHGAP35 COIL PRPF39 PACRG CLEC4D TCFL5 C20orf204 GAMT PRR14 SERF1B IRF9 SEPTIN1 ZIC5 TMA16 CD300LG ARRDC2 LTV1
Column: pone.0285806.s007.xlsx-DMKN-shRNA_KD_Vs_ShSrc-Unnamed_7

Genes (38): CRIPT CDV3 IRS4 PLPP3 DRICH1 CHRM3 USP17L1 OTUD6A SLC27A4 USP17L8 PARP10 NDRG3 LYSMD1 TEX13C EMP3 TAF12 TRMT10C METTL6 DET1 TMEM269 TOPORS ETDB KRT31 KRTAP1-1 DEPDC4 SYNJ2BP LOC112268354 PCARE RBMY1E S100A4 CCR10 KIR2DL4 SLC32A1 OLIG1 NPC2 UQCR10 TNFRSF18 LDB3
Column: pone.0285806.s007.xlsx-DMKN-shRNA_KD_Vs_ShSrc-Unnamed_9

Genes (40): FOXJ1 OR6B3 ADPRM PIM2 MMP23B SMARCA1 FBXW11 FAM234A RBM4B ATF3 CNFN RPS4Y1 CFAP20 PMM1 TSLIG3C FRMPD3 WIPF2 SLC30A3 ACKR4 CIAO1 WDR83 DCTN5 PSMD8 YY2 C2CD4A UPK3BL2 NPIPB9 TMEM229A RDM1 H2BC9 KDM5D UBE2QL1 DDX3X HDAC1 NAP1L2 TAF13 RPS4Y2 KLHL6 DNAJC3 MCRIP1
Column: pone.0285806.s007.xlsx-DMKN-shRNA_KD_Vs_ShSrc-Unnamed_11

Genes (146): CDK11B RHEB PPP6C GRK7 SYNE2 PREX2 MRAS STK38 CSNK2A2 MAPK4 ADAM33 RAC1 GNA11 ATRX SPRED1 ADAM12 TERT CDKN2A MMP2 MMP14 MMP8 RHOD ADAM22 MMP24 PRKAA1 ADAM15 MMP25 STIM2 SYK MMP15 SGK3 DDX11 PDGFRA MAP3K13 MITF RHOA PLEC CIT RND3 ACTN4 RAC3 EZH2 BRAF BRIP1 PPM1D GSK3B MAP3K12 CCND1 RECQL5 SGK1 DST RRAS KIT RPS6KA3 TACC1 MAP2K2 RIT2 UTRN RECQL MMP11 WRN BRSK1 BLM MMP1 RPS27 ACTN2 RAP1A MAPK15 DDR1 CDC42 ARAF CDK18 RAC2 FLNC PAK1 MAP2K1 ORAI1 TP53 RHOU TIE1 GRK6 CDK19 TYRO3 SYNE1 MAPK6 STIM1 RAD51C MDM2 CILK1 HLA-A NUAK2 RIT1 MUS81 VEGFA PKN1 MELK FLNA AURKB RALB EZH1 RHOC ADAM2 SNX31 ADAM9 WHR1 GRK4 TOP3A MMP17 CAMK2G PALB2 DDR2 TNK2 NF1 CDK8 PLK4 RAP2A MMP3 MMP26 CDK1 ACTN1 RND1 ADAM23 PTK7 ARID2 MOK SNRK FLNB ADAM11 MMP9 CD82 STK36 SPP1 PRKCD CDK7 LATS2 ACTN3 RYK SF3B1 CDK4 MMP7 CHD8 RHOQ CDKL2 PTEN RB1 PCNA
Column: pone.0285806.s008.xlsx-Cancer_driver_gene_in_NC_group-Gene
Caption: top 100 frequently-mutated genes in this analysis were known cancer genes (Fig 5A and **S4 Table**)  The most significantly enriched pathways for up-and down-regulated genes from different pathway databases.(XLSX)  Click here for additional data file

Genes (147): RAC3 MMP3 PREX2 RB1 PPP6C RALB MMP14 RAP2A CCND1 RAC1 KIT DDR1 FLNC PLEC RHOQ MAPK15 STK38 UTRN PPM1D TNK2 BRSK1 RECQL CDK1 BLM ORAI1 GRK7 TP53 DDR2 MMP1 EZH1 VEGFA PKN1 MMP24 MMP25 HLA-A BRAF WRN MRAS MMP9 ADAM15 ADAM12 TERT ADAM2 STIM2 MMP2 STIM1 MMP17 MUS81 PTEN GNA11 ADAM23 RAC2 CDK19 CDK11B SNRK RHOA CILK1 RHOD RPS27 ADAM33 PDGFRA MAP3K13 TOP3A ACTN4 CDC42 ARID2 FLNB MDM2 LATS2 TIE1 MOK CDK4 CSNK2A2 PTK7 RPS6KA3 WHR1 CIT SNX31 ADAM11 TYRO3 CDKN2A MMP7 PCNA GNAQ RND1 RAP1A SPRED1 RRAS MAP3K12 CDKL2 MMP11 ACTN3 NUAK2 PRKCD MMP26 CD82 RIT2 RECQL5 ACTN1 MMP8 ATRX GRK4 PRKAA1 STK36 MAPK6 ACTN2 RHOC ARAF FLNA PALB2 RHOU MELK CDK8 SGK3 PLK4 DST MAPK4 MITF GSK3B SYNE1 RIT1 MAP2K1 NF1 RAD51C EZH2 RND3 CHD8 MMP15 CDK18 ADAM9 AURKB DDX11 ADAM22 MAP2K2 GRK6 CDK7 BRIP1 CAMK2G SYNE2 PAK1 RYK TACC1 RHEB SPP1 SYK SF3B1 SGK1
Column: pone.0285806.s008.xlsx-Cancer_driver_gene_in_KD_group-Gene

Paper: PMC10335698
